Source: Rummagene, which extracts columns of genes from supplementary tables. Genes are given as human symbols even where the study used another organism, and not in the table's order.

Genes (50): AADACL3, ADAMTS13, ADAMTS3, ALKAL1, ASXL3, BABAM2, BANP, C8B, CA2, CCNG1, CIMIP1, CUL2, DBNL, DLG1, EYA2, FAM107A, FGD6, FKBP15, GAPVD1, ITLN2, KATNA1, KLHL13, L1TD1, LCE2A, LRRC31, MYBL2, NXPH1, OR4C16, OR8J3, PLET1, PLK1, PLXNA4, PRPS1, PUM1, RAD9A, REDIC1, RPTN, SLC35F3, SPMIP10, ST6GALNAC4, SYT2, TMTC1, TOR4A, TSPAN1, TSPAN14, TSPY3, VNN2, VPS13D, ZBTB7B, ZNF106
Column: NIHMS1624429-supplement-1624429_Supp_Tab1-5.xlsx-Supplementary_Table_1-Unnamed_4
Caption: were shown in Fig. 1a. The full list of identified genes is provided in **Supplementary Table 1**

Paper: PMC7962994
